Paper: PMC7398577
Gene lists read by software from the paper's tables and supplementary files (Rummagene). Names were converted to human gene symbols, whatever the organism studied; row order is not kept.

Column: v1.xml-TABLE_2-Unnamed_1
Genes (10): ACVR1B CREBBP IL1R1 IL6R IRAK1 MYD88 NLRP3 SOCS2 TLR2 TNFRSF12A

Column: v1.xml-TABLE_3-Unnamed_1
Genes (11): CCL5 CTSB CXCL11 ERAP1 IFI30 IL12B LGMN LY75 MICB TAP2 TIMP3
